Paper: PMC8720858
Source: Rummagene, which extracts columns of genes from supplementary tables. Genes are given as human symbols even where the study used another organism, and not in the table's order.

Column: fnut-08-807574.nxml--Unnamed_0
Caption: nodes. And 23 shared genes overlapped these 30 nodes were filtered as hub genes (**Table 5**)  Top 30 nodes of PPI network in the FoxO signaling pathwayHRASMAPK1KRASIL6MAPK3CDKN1AMAPK14MAP2K1ATMCCNB1NRASCATBCL2L11STK11AKT3CDK2SOS1MAPK11SMAD2GADD45ASOD2PDPK1MAP2K2SGK1PIK3CBMAPK9SLC2A4MAPK13TGFBR2TGFBR1
Genes (30): AKT3, ATM, BCL2L11, CAT, CCNB1, CDK2, CDKN1A, GADD45A, HRAS, IL6, KRAS, MAP2K1, MAP2K2, MAPK1, MAPK11, MAPK13, MAPK14, MAPK3, MAPK9, NRAS, PDPK1, PIK3CB, PIK3CD, SGK1, SLC2A4, SMAD2, SOD2, SOS1, STK11, TGFBR2

Column: fnut-08-807574.nxml--Unnamed_1
Genes (14): BAD, CASP1, CDC14A, CDK2, CDKN1A, CDKN2A, FOSB, GAB2, GADD45A, JUND, PDCD4, PTMA, SGK1, SMAD2

Column: fnut-08-807574.nxml--Unnamed_2
Genes (30): AKT3, ATM, BCL2L11, BNIP3, CAT, CCNB1, CDK2, CDKN1A, FBXO32, GADD45A, HRAS, IL6, KRAS, MAP2K1, MAPK1, MAPK14, MAPK3, NRAS, PCK1, PCK2, PDPK1, PRMT1, RBL2, SGK1, SGK3, SLC2A4, SMAD2, SOD2, SOS1, STK11

Column: fnut-08-807574.nxml--Unnamed_4
Genes (30): AKT3, ATM, BCL2L11, CAT, CCNB1, CDK2, CDKN1A, GADD45A, HRAS, IL6, KRAS, MAP2K1, MAP2K2, MAPK1, MAPK11, MAPK13, MAPK14, MAPK3, MAPK9, NRAS, PDPK1, PIK3CB, SGK1, SLC2A4, SMAD2, SOD2, SOS1, STK11, TGFBR1, TGFBR2
